Paper: PMC5344292
Gene lists read by software from the paper's tables and supplementary files (Rummagene). Names were converted to human gene symbols, whatever the organism studied; row order is not kept.

Column: bjc2016457x6.xlsx-eRNA_non_5hmc_gene-Table_S4_Genes_associated_with_lower_eRNA_production_from_non-5hmC-marked_enhancers
Caption: Click here for additional data file
Genes (957): KRR1, BET1, ATXN3L, DUSP10, ITGA3, PEX26, ATAD2B, TAB3, THBS2, RBAK, RAC2, GRAMD2B, DCHS2, JAG1, ARHGAP23, BMP8B, ZNHIT3, LRAT, LPIN3, COX7A2L, PRKACB, KLF17, TLK1, HMOX1, BCHE, ZNF706, HES5, BRI3, SPIN1, KPNA7, BCL10, SLC6A6, LMCD1, HNRNPA3, SOX9, CWH43, TOX2, TMEM63B, MMP2, CGN, FRMD8, PPM1H, PAK4, CD28, MED13L, BCL9, OSR1, GPT2, TMEM244, ABI3BP, TMEM158, CHST6, OLA1, XRN2, CDC73, TNKS, EPHB2, MAGI3, CDKN1A, NEUROD1, DPF3, NR2F1, FOXI1, JUN, DKK1, TAFA3, SHISA5, PAG1, BEND7, PEDS1, HIKESHI, RHOB, SLC16A14, FAM9C, EVI5, TPD52, ENAH, GPR61, HMG20B, SLC22A15, CACNG4, CCNE1, LRP5, OR2AT4, USP11, TBC1D22A, CDKN3, SPINK2, P2RX2, EIF2AK1, EIF4B, NUDT12, SFRP1, SPAG6, SAR1B, MYOD1, TPBG, CYP26B1, NMBR, FAM110C, SEMA4G, CCDC6, RCOR1, C17orf67, PAPSS2, HLA-F, NEMP2, HAUS5, RABGGTB, BMP6, LPP, ZNF628, MAP2K2, KRT75, HVCN1, UBE2V2, COL22A1, RFC3, FSCB, MGAT5, PAQR8, UACA, KLF5, SEMA6B, SPINK4, CNIH3, METTL15, VEZT, PSAT1, GRB2, CA4, CRYBA4, GPD2, BCAR1, RABIF, SLC1A4, INO80C, UBE2R2, MTCL1, ARF6, TTC8, PITRM1, PRICKLE1, HDAC2, SOX13, RAB10, CENPF, IRGC, KLF10, ASL, OR5K1, ACTBL2, ELOVL1, MIF, PKDCC, RAD23B, GATA6, EHF, STK38, PPP4R1, CDH3, PCDH7, NEK6, PLAUR, SHANK3, PLEK2, BDNF, ZCCHC8, JAGN1, GLYATL3, FCN2, FDX1, DLX4, IRS1, LAMB3, SLC2A7, ZNF608, SIN3B, MARK3, ARL11, ZNF236, ZDHHC22, SCGB2B2, NRARP, PRDX5, ARL4C, GSDMC, GRPR, LBX1, COPRS, KRAS, ZHX3, PKNOX1, MYRFL, ST8SIA3, DPEP1, CDKAL1, PIK3CB, GGTLC2, MOSPD1, LMO2, EPS8, SNAI2, CASK, CITED4, FAM20B, LAPTM5, CDKN2AIP, SCGB1A1, LOXL2, ASAP1, SKOR1, ATF7IP, TMC5, FAM110A, PHLDA1, MAP3K7CL, KIAA0513, THSD1, BCAS1, PROM1, HOXA13, GPAM, NECTIN3, FOXD2, ABL2, MYRIP, SOD1, GET3, ARHGEF2, CKM, DUSP3, NAB1, CAV2, FLNB, FXYD3, ETS1, CHN2, DKK3, CIB2, QKI, NES, RUNX1, DENND1A, SFTPB, IMP4, PTPRU, GCNT4, CPT1C, CTTNBP2NL, MYC, CD163, NAA25, TFAP2C, N4BP2, LGR5, ASB7, EPB41L1, YWHAZ, TNRC6C, TBC1D9B, H2AC18, RAB21, ARHGAP25, CDH2, MEOX1, PROKR2, FAM50B, BBS10, RBX1, ALDH1A1, FAM209B, ZNF488, CEP20, RMP64, PRP4K, WDR75, TFAM, SNRPE, EXPH5, ALOX15B, P3H2, CAVIN4, NRP2, KCTD5, MDFIC, ECRG4, DCBLD2, OPRK1, ZC3H15, SETD4, NUFIP1, CD5, NXPE1, JUND, LTO1, VSNL1, RNF19A, PPP1R1C, HOPX, ARC, AIPL1, CREB1, INCENP, INA, EZR, CLU, ZBTB32, MYO6, CAPNS1, MR1, MED14, PCDH1, CDC42EP3, CTNNA1, RGS3, WWC1, LAX1, SATB1, MTAP, GSTA3, RICTOR, KRTAP5-6, FGGY, FABP6, NAMPT, CDC42EP1, INSIG2, SNX27, APLNR, LGMN, COMMD3, PLVAP, AKIRIN1, AKAP13, AKR1E2, PC, ZNF692, JPH2, GLI2, AKAP12, SH3TC2, TLE3, VANGL1, FJX1, UST, BTG1, FRMD4A, PSAP, CYB5B, SUSD2, RFX7, FAT1, SPR, EYA3, KRT39, TRIM2, ARHGAP18, C1QTNF9, DDX3X, ZMAT4, RASGRP1, OR1M1, TMEM64, HOXB1, ATP5PF, NR3C1, HES7, MYOM3, PPT1, RAI14, PDGFC, NDUFB7, NFE2L3, CD53, GALNT5, TRAM1L1, ANGPTL5, SKIC8, FOXK2, FBXO27, METTL18, LSM5, EGLN3, ADRB1, SERPINE1, GLS, PAPPA, ST8SIA6, ASGR2, EMP1, SCAND3, TRIM69, KRT80, ACADM, CIAO2B, GP9, MRPS14, CAPN13, APLN, MKI67, MARCKS, NOX3, HNF1A, KPNA3, H2BC13, RIPK1, SH3GLB1, TNRC6A, P2RY2, F3, AGAP1, SYTL2, COMMD7, LDHA, CYP3A7, SP7, MRPL45, LETM1, PTCRA, CA8, IYD, RHPN2, UBE2Q2, KITLG, NAIF1, LRP3, RASL11A, SOSTDC1, F2RL1, GTF2H5, RGS6, GPR45, SPSB2, ZNF281, OSBPL11, ECHDC1, MRTFA, FAT4, AMOTL1, EPO, SLC25A3, SLC12A2, NCR2, CLIC4, BTN3A2, AP3D1, CPPED1, EPB41L4B, ACTL8, BMAL1, RGS9, TRIM27, FHL2, BCL3, CEP126, POU3F4, FOXK1, MMP16, SLC39A10, ZMYND8, ZNF362, ST6GALNAC1, PTPRJ, BCAS4, CLDN23, DENND4C, FOXO6, RCC2, IFT22, SRSF1, FOXA2, PDP1, AK2, CTSV, APIP, PNN, SNX31, EPHB4, TNFRSF9, TMEM106C, CD36, ODC1, ID4, UBLCP1, FGF18, CAPRIN1, FSCN1, CKAP4, KLF3, PNCK, RPRM, FUBP3, PLK2, KLF15, SSTR5, B3GALNT2, POU2F1, MMP7, OSBPL5, ISOC2, PGRMC2, PMAIP1, ADSS2, BRD7, RDX, GNLY, CST7, CWC22, H3C6, DPPA4, IL17B, FAM187B, MDH2, ZNF195, H2AZ2, SDC1, IGFBP3, PIGC, PADI2, HCRTR2, RPL22L1, PTPRK, CLDN2, SAT1, ADHFE1, ZBTB5, SLC15A1, KCNMB4, IL7, CD109, POU5F1B, FSTL1, RAD18, EBF2, DCTN6, LSM14A, KIAA2013, RNF2, KMT2A, RANBP3L, NPEPPS, GNPDA1, ACKR5, PDK4, LMOD2, C1D, BBS12, SYF2, GATAD2A, ABCC12, ANXA1, SLC30A5, ADGRF1, HINT1, TM4SF18, INHBA, ITGB1, MCFD2, MDGA1, RANBP9, LRATD2, CEMIP2, GPRC5C, LY86, OR10V1, DMRTA1, CLDN3, GPBP1, HECTD4, ZCCHC2, PLET1, CSF2, NKAIN1, THBS1, ARL4A, MN1, NRROS, IRF2BP2, RASA1, MFAP3L, IBTK, BTG3, CDKN2B, BDH1, PRSS48, SERPINE2, PLG, BHLHE41, TMIGD1, IRS2, SLC45A1, MTPAP, KRT5, GRIN2B, ARSF, MRTFB, GASK1B, KCNK18, CDV3, ARHGAP5, TBPL2, EBNA1BP2, VPS37D, SLC16A11, IER3, SPMIP9, H1-4, RAP2B, PURB, PRPSAP1, EDN1, TYMP, DDX11, TMEM61, SOCS6, PTMA, CYP2R1, MGAT5B, N4BP1, SNTB1, YES1, CBX4, KCNJ3, TRIB1, RIPK2, PPEF2, ETS2, SLC6A19, SARAF, ZHX2, MMUT, CDON, NKAIN3, LRRN3, MCCC1, RPS10, GNA12, GDF10, FAR1, GJB3, KRABD4, EIF4EBP2, MRPL33, PROK1, SDHAF3, POLR1E, KLF4, SUCNR1, FEM1C, DNAJC1, RNF223, CEP120, ARHGEF7, GPR37L1, RHCG, ANKH, CAPRIN2, LZTS1, ZFP90, TBX3, NFAT5, C1QTNF6, TGIF1, AP3M2, ARK2C, CALCOCO1, YTHDC1, PDE7B, TRAT1, MYF5, ESRP1, AGFG1, CD55, NF2, HOXC13, FGFR2, ASPH, ESR1, KRT6A, GUK1, RPL8, LYZL1, HDAC11, ENC1, GUCY2D, UBAC2, PDLIM3, ETV4, ZNF217, NYAP2, EPS15, HECW2, YWHAG, HSP90AA1, UBE2I, PTPN1, LCLAT1, TIMCC, CPXM2, CPLANE1, METTL9, NR5A2, ELF3, EXT1, UBE2H, FAN1, GSK3B, SCAMP4, TXN, RAB11A, ECT2, CUL3, ZBTB8B, KLF9, PLB1, ARRDC3, IFNL3, TINAGL1, KCTD13, EDEM1, LMO4, BTC, CHAMP1, METTL17, GEM, ABLIM3, TAGAP, SESN2, NECTIN1, DSG3, IRX5, DRD1, KLF7, KRT20, SLC6A9, LRP1B, SPP2, HAP1, TOP2A, PLAU, GIP, SEMA3A, FOXL2, DSP, MAX, ZNF184, CHAC2, ZFAND5, SKIDA1, GPR6, PARP14, PHB1, SCG2, SLC6A16, ASB2, SEMA3C, HS3ST3A1, KSR2, LAMC1, SLC22A16, ATP2A2, ACYP2, EPCAM, ROPN1L, NRP1, AREG, CMIP, FZD2, TMEM165, NUP160, FZD5, LCA5, SLC17A5, HS3ST1, AHR, SAXO6, MDH1, ITPRID2, ST6GALNAC2, KCMF1, ECI2, LIF, PLLP, RAPGEF2, EGFL6, TAF1B, TGFBR2, SBK3, HAS2, VRK2, NEU2, CLPSL2, CAB39, OR6J1, PIK3R1, PPP1R16B, RBBP8, RAB27B, SGCG, TMEM17, UGCG, ANO10, C1GALT1, MCTP2, NENF, GPR78, STARD3NL, HPF1, CACNG6, TSPAN15, SLC7A13, EXTL3, SPATS2L, PITX2, SLC25A5, PSD3, VSIG4, TSPAN5, RASGEF1A, PDHX, DSG1, OR2V2, SERPINB6, SMIM23, ULBP3, H4C8, ID2, MEDAG, NINJ1, EVPL, HABP2, AMIGO2, FGF3, MED18, EIF4A2, MYL12B, LIM2, DAOA, IL6ST, ISL1, PLSCR4, SLC29A2, NIPBL, TST, DHX58, RREB1, ATP23, CNOT6L, ZMIZ2, CD27, ADGRG1, LIPK, TWIST2, SMOX, CTSD, SEMA4F, CDC27, SULT2B1, WNT16, EEF1A1, NDFIP1, REV1, SEMA3E, SYPL1, EMP2, REEP3, MEIS2, CCN5, APOBEC3A, NUMBL, BMP4, TPCN2, ACMSD, MAL2, RAB31, EGFR, FNBP1L, ERRFI1, SMURF1, ERI1, VPREB1, TNS3, CHRNB4, SPIDR, UTRN, MT1X, HLA-C, NKD1, ITPRIPL1, PTP4A2, PODXL, CDCP1, MLLT6, EED, BCKDHB, PDE8A, MAP1LC3B2, PPP1CB, DHRS2, CAVIN2, LONRF1, MBOAT1, MRPS30, MDGA2, MOGAT3, NCAPH, DDIT4L, PPP2R5A, MEIS3, AMOTL2, DDIT4, COBL, HIBADH, ATL2, ZNF778, COPG1, BCL11B, BIRC3, PPP2CA, SMAD2, PMFBP1, SESN3, PTPA, TMEM186, DAND5, IFNE, ARMC1, ACP7, NAPSA, KDR, NOS1, DNAJB2, RHBG, TGFB2, TMSB10, DAW1, ARSD, TMC1, ARHGAP29, PRMT8, PIK3CG, PXDC1, ZBTB10, CTSB, PKM, MZT2A, SFR1, BCORL1, IER2, ORMDL3, WDR11, PROK2, SLIT2, CXCL8, LBH, RBMS2

Column: bjc2016457x5.xlsx-eRNA_5hmc_gene-Table_S3_Genes_associated_with_higher_eRNA_production_from_5hmC-marked_enhancers
Caption: Click here for additional data file
Genes (346): VDAC1, TNFSF10, ATP13A3, PFKFB3, COL1A2, GALNT15, ARID1B, ERRFI1, ATP11B, WEE1, USP24, CDC42BPA, TMEM106A, DDR1, RS1, FOXK1, ADORA2B, ZNF217, NABP1, FAM110B, PTGIS, C2CD2, TMEM63B, XPA, MUC20, INA, PPP1CB, LIMA1, KIF3C, WNT9A, DRAP1, KLF6, MYC, CPN2, ITPR3, CEBPB, LEP, ZG16B, AMOTL2, UPK3A, PPP1R1B, NT5DC4, RHOBTB3, SMAD7, LGALS3, MLANA, ZBTB46, EDN2, LOXL1, LOC400499, MAP3K10, KIAA0513, SLC2A1, NFAT5, GDPD5, PARD6B, MPRIP, FIGN, BCOR, GTF2F2, RAP2B, CBX7, MAP1LC3B2, EIF4H, PPDPF, CYP11A1, TMEM230, CHRNA1, RASD2, FGF21, PTPRF, MEF2A, PSAP, MAT2A, ZNF704, ZNF608, ID2, NTMT1, TRNP1, UBE2I, WASF2, TIGAR, RPS15, NANOS3, ANO1, FBXO31, ASCL3, MAFK, BBC3, ARHGAP27, PIM1, EEPD1, HSPB1, CHKA, BLOC1S4, PRR3, SYT8, LY86, CAV2, CORO1C, INPP5A, ZNF469, MICAL2, KRR1, KLF4, GNPDA1, PHLDA1, NFE2, CDKN1A, PPP2R5A, NF1, DUSP1, SH3BGRL2, MARK2, ZNF532, CLIC4, CUX1, FOXF1, CHST15, TPCN2, CHD7, GRB10, JUND, OR9Q1, TNIP2, RALB, ARHGAP42, GOLGA6C, WSB1, PLB1, NCOR2, PFKP, CELSR1, PTMA, MKNK2, CAMK2G, PCBP1, BANF2, PDP1, CITED2, HS1BP3, RFX8, DNASE2B, CPEB4, TRIB1, SOCS3, ATP5PO, BAIAP2L1, DGKD, CEACAM16, TNFSF18, RBM38, AQP2, LSG1, CTDP1, ARF6, ADGRA1, FAT1, AZIN1, DDIT4, PTPN1, THBS1, DUSP5, PGRMC2, CAPZB, SMAD6, DLX2, DNAJB12, CRABP1, ARRDC2, ZFP36L2, PITRM1, TNFAIP3, GRHL3, TRIB3, SOX9, OSBPL1A, IFIT3, SLC16A5, SCN4A, STK11, ADRB1, SIK1, IER2, ARID1A, TOMM20, SH3TC1, UACA, CD55, ACTB, OPTC, DNAJB8, SH3BP4, SOS1, SP1, IBTK, DDX3X, HEXIM2, H3-5, GPR37L1, STK32C, FOSB, TRAF1, IFFO2, SLC9A1, OPA1, ATP1B1, UCN3, MKI67, RDX, UBE2E1, FGFRL1, LHX1, NSUN7, FOXN2, USP3, RASA3, TAF1B, CHD2, BCL10, MGME1, AXIN2, MATN1, SLC1A4, PSEN2, SOX8, FXYD3, ZNF436, ZNF185, KLF13, CAB39, CTNNB1, ARL2, FGFR3, GSE1, PPP1CC, TFAP2C, IL17B, YWHAZ, MB, FTH1, SCYL1, NOTCH1, ST6GALNAC4, AVPI1, CLDN4, NPY4R, MEAK7, TBL1XR1, SBNO2, ECHDC3, ZNF706, TARBP1, TSPAN5, UTRN, INF2, DUSP4, ERCC1, IRF2BP2, HES1, PTPA, SESN2, RIN3, SUSD2, IER3, SOD2, CD9, B4GALNT4, RHOB, ATP2A2, PIP4K2A, PLCG2, DDX47, SIPA1L2, SPRED2, RACK1, ZFP36L1, IRF2BPL, TRIM2, UBC, PLEKHG6, ZC3HAV1, SMIM2, CRYBA4, ARHGAP29, SERPINB6, ATF7IP, CSNK1A1, MYH9, OLFML2A, LITAF, TOB2, GRAMD1C, EDN1, FNDC3B, CAPG, RCOR1, VEGFA, GRAMD1B, CYB5B, LMO2, ARL4C, SHH, TMEM106B, BHLHE41, KLF10, SH3TC2, COPS8, BIRC3, CABYR, IPO7, AKR1E2, GADD45B, EVL, ERMARD, FOXQ1, PSD3, NRIP1, USP12, RIPK4, SNX9, KLC1, BDH1, BHLHE40, CCND1, HNRNPA3, PPP2R5C, PHB1, AUH, KRT80, TRIM56, PPP1R13B, RD3, CYP2S1, GPR157, HECTD1, FOXL1, MN1, LIF, LBR, PLIN3, NACA2, ANAPC1, PHYH, B3GNT2, C1orf116
